Paper: PMC10864480
Source: Rummagene, which extracts columns of genes from supplementary tables. Genes are given as human symbols even where the study used another organism, and not in the table's order.

Column: fonc-14-1283008.nxml-Table_1-Gene
Genes (20): ARID1A, CDKN2C, EGFR, ETV6, FUBP1, GRIN2A, INPP4A, IRS2, JAK2, MDM2, MTOR, NF2, PIK3CA, PLCG2, RAD21, RASA1, TERT, TET2, TP53, TSHR
